Source: Rummagene, which extracts columns of genes from supplementary tables. Genes are given as human symbols even where the study used another organism, and not in the table's order.

Genes (6): ATRX, CLSPN, RNF8, CHAF1A, POLK, CEP164
Column: cas0105-0202.nxml--Novel_mutations_of_DNA_repair_involved_genes_of_TE-6
Caption: DNA of TE-6 cells but not TE-1 cells. In total, 16 722 and 16 54**3**  Mutations in the DNA repair-related genes uniquely identified in the exome of TE-6 cellsGeneRNF8CHAF1ACEP164CLSPNPOLKATRX

Paper: PMC4317825
